Paper: PMC12220471
Source: Rummagene, which extracts columns of genes from supplementary tables. Genes are given as human symbols even where the study used another organism, and not in the table's order.

Column: 12870_2025_6817_MOESM7_ESM.xlsx-S1-Unnamed_1
Genes (19): ATP5PF, C2, C3, C4A, C5, C6, CD80, CENPX, DIO2, ENPP3, F2, F3, F5, F7, F8, F9, NDUFA2, PLEKHM1, UBA7
